Paper: PMC13666761
Source: Rummagene, which extracts columns of genes from supplementary tables. Genes are given as human symbols even where the study used another organism, and not in the table's order.

Column: v1.xml-Table_1-Gene
Genes (12): ADAMTS9, CDKAL1, FTO, G6PC2, GCK, GCKR, HNF1B, IGF2BP2, IRS1, PROX1, SLC30A8, WFS1
